Paper: PMC13657532
Source: Rummagene, which extracts columns of genes from supplementary tables. Genes are given as human symbols even where the study used another organism, and not in the table's order.

Column: medi-105-e51036-s008.xlsx-Table_S9-Table_S9_Summary_of_multi-layered_evidence_for_candidate_genes_linking_constipation_and_aging; medi-105-e51036-s009.xlsx-Table_S10-Unnamed_9
Genes (41): AGBL2 APOE CEP112 CLPTM1L DPF3 FADS1 FADS2 GMEB2 GPR75-ASB3 HELZ2 KBTBD6 LAMB2 MNS1 MSL2 NAA38 NAF1 PILRA PILRB PPP1CB RAPSN RPN1 RPN2 RSRC2 RTEL1 RUNX2 SEMA4D SLC6A18 SMC1B SPDYA SPDYE3 SRSF9 STAG1 SWT1 TERT TEX9 TRMT61B TSC22D4 UBA7 ZBTB46 ZCCHC8 ZNF98

Column: medi-105-e51036-s008.xlsx-Table_S9-Unnamed_1; medi-105-e51036-s009.xlsx-Table_S10-Table_S10_Bonferroni-significant_MAGMA_gene-based_results_for_each_constipation_aging_phenotype_pair
Genes (40): AGBL2 APOE CEP112 CLPTM1L DPF3 FADS1 FADS2 GMEB2 HELZ2 KBTBD6 LAMB2 MNS1 MSL2 NAA38 NAF1 PILRA PILRB PPP1CB RAPSN RPN1 RPN2 RSRC2 RTEL1 RUNX2 SEMA4D SLC6A18 SMC1B SPDYA SPDYE3 SRSF9 STAG1 SWT1 TERT TEX9 TRMT61B TSC22D4 UBA7 ZBTB46 ZCCHC8 ZNF98
